Source: Rummagene, which extracts columns of genes from supplementary tables. Genes are given as human symbols even where the study used another organism, and not in the table's order.

Genes (41): BOC CAPN2 CCDC80 CDH10 CERCAM CLSTN2 COL3A1 COL4A1 COL5A1 COL6A3 DDR2 EGFLAM FGF1 FLRT2 FREM2 HAPLN1 HGF IGFBP7 ITGA11 ITGA4 ITGA5 ITGB6 KIFAP3 LEF1 NID2 NRP1 NRP2 PCDH10 PCDH17 POSTN RELN RHOB ROBO2 SEMA5A SPON1 SVEP1 TGFBI TGM2 THBS1 TNC TNS3
Column: NIHMS550055-supplement-8.xls-AdhesionGenes-Table_s10a_Adhesion_genes
Caption: microarray analyses, 96 of them function in cell adhesion, ECM building, and/or are secreted (**Supplementary Table s10**)

Genes (76): ACP3 ADAMTS6 ADAMTS9 ALDH1A2 BGN BMP4 BMPER CA2 CCDC80 COL3A1 COL4A1 COL5A1 COL6A3 CRHBP CRISPLD2 CST1 CTSB CXCL14 DKK1 DLK1 EGFLAM ENDOD1 FBN1 FBN2 FGF1 FLRT2 FREM2 GDF6 GLIPR1 GLIPR2 GSN HAPLN1 HGF HTRA1 IGFBP3 IGFBP7 IL6ST INHBA ITGB6 LIPG LOX LUM MMP2 MMP9 MXRA5 MYOCD NID2 NRP1 PAPPA PLA2G2A PLAT POSTN PPARG PRLR PRSS12 PRSS23 PTHLH RELN RSPO2 RSPO3 SCUBE3 SEMA3C SLC8A1 SLIT3 SPON1 SRPX2 ST3GAL1 SVEP1 TFPI TGFB1 TGFB2 TGFBI THBS1 TIMP3 TNC WNT5A
Column: NIHMS550055-supplement-8.xls-ECMGenes-Table_s10b_ECM_genes
Caption: microarray analyses, 96 of them function in cell adhesion, ECM building, and/or are secreted (**Supplementary Table s10**)

Genes (59): ACP3 ADAMTS6 ADAMTS9 BGN BMP4 BMPER CCDC80 COL3A1 COL4A1 COL5A1 COL6A3 CRISPLD2 CST1 CXCL14 DKK1 EGFLAM ENDOD1 FBN1 FBN2 GDF6 GSN HAPLN1 HTRA1 IGFBP3 IGFBP7 IL6ST INHBA LIPG LOX LUM MMP2 MMP9 MXRA5 NID2 NRP1 PAPPA PLAT POSTN PRLR PRSS12 PRSS23 PTHLH RELN RSPO2 RSPO3 SCUBE3 SEMA3C SLIT3 SPON1 SRPX2 ST3GAL1 SVEP1 TFPI TGFB1 TGFB2 TGFBI TIMP3 TNC WNT5A
Column: NIHMS550055-supplement-8.xls-SecretedGenes-Table_s10c_Secreted_genes
Caption: microarray analyses, 96 of them function in cell adhesion, ECM building, and/or are secreted (**Supplementary Table s10**)

Genes (92): ACTC1 ACTL9 ADORA3 AGAP5 AKR1B10 ANKFY1 AQR ARHGAP11A ARHGEF7 ASAH2B ATP2A3 ATP6V1B2 AVL9 BPGM CCDC171 CCN2 CFAP144 CFAP57 CHAMP1 CHIA CHRNA7 CSMD2 CSMD3 CUL1 CUL3 DDX20 DENND5A DIDO1 DLGAP2 DNAJA2 EBNA1BP2 EFNB2 ELOB ENPP1 ERMP1 EYA2 EZH2 FNDC3A FREM2 GJD2 GOLGA8A GOLGA8B GPR141 GPT2 INTS10 KCND3 KCTD5 KIFAP3 LAMA1 LPCAT4 MAN1B1 MICU3 MLANA MMD2 MPP7 MUC16 MYCBP2 NME8 NPC1 NUP58 OR2Z1 OR4F6 PCDH9 PDIA4 PHACTR3 PHC2 PRSS33 PTPRD RAP1A RASA3 RBAK RIC1 RSRP1 SCG5 SEC24C SFRP4 SGMS1 SLC12A6 SLC18A1 SLC2A1 SLC7A1 TARS3 TM9SF4 TMPRSS11B TMPRSS11F TRIM62 XKR9 ZBTB20 ZNF362 ZNF786 ZSCAN20 ZZEF1
Column: NIHMS550055-supplement-10.xls-qRTPCR-Primers-Unnamed_1
Caption: reverse-transcriptase polymerase chain reaction (qRT-PCR) as described previously (49). The primers were listed in **Supplementary Table s12**

Genes (12): ANKFY1 AQR ATP6V1B2 AVL9 DENND5A LAMA1 LPCAT4 NPC1 NUP58 RASA3 SLC7A1 ZZEF1
Column: NIHMS550055-supplement-10.xls-siRNA_primers-Unnamed_0
Caption: reverse-transcriptase polymerase chain reaction (qRT-PCR) as described previously (49). The primers were listed in **Supplementary Table s12**

Genes (96): ACTL9 ADORA3 AKR1B1 AKR1B10 AKR1B15 ANKFY1 APC AQR ARHGAP11A ARHGEF7 ASAH2B ATP2A3 AVL9 C1orf162 CCDC171 CCN2 CFAP144 CFAP57 CHAMP1 CHIA CHRNA7 CSMD2 CSMD3 CUL1 CUL3 DDX20 DENND5A DIDO1 DLGAP2 DNAJA2 EBNA1BP2 EFNB2 ENPP1 EPDR1 ERMP1 EYA2 EZH2 FAM124B FNDC3A FREM2 GJD2 GPR141 GPT2 INTS10 KCND3 KIFAP3 LAMA1 LPCAT4 MAN1B1 MICU3 MLANA MMD2 MPP7 MUC16 MYCBP2 MYOZ1 NME8 NPC1 NUP58 OR2Z1 OR4F15 OR4F6 PCDH9 PDIA4 PHACTR3 PHC2 PTPRD RAP1A RASA3 RBAK RIC1 RSRP1 SEC24C SERBP1 SFRP4 SGMS1 SLC12A6 SLC18A1 SLC2A1 SLC7A1 SRRM2 SYNPO2L TARS3 TM9SF4 TMPRSS11B TMPRSS11F TRIM62 UBE2G1 XKR9 YTHDC1 ZBTB20 ZNF362 ZNF558 ZNF786 ZSCAN20 ZZEF1
Column: NIHMS550055-supplement-4.xlsx-OriginalData-Table_s4b_Somatic_mutations_reported_by_a_TCGA_publication_reference_5_for_the_identified_DCGs_and_PCGs_gene-specifc_data
Caption: 276 human CRCs via next-generation sequencing (NGS) (5). As shown in Fig. 2 and **Supplementary Table s4**

Genes (67): AGAP5 AKR1B10 ANKFY1 AQR ARHGAP11A ARHGEF7 ASAH2B ATP2A3 ATP6V1B2 AVL9 BPGM CCDC171 CCN2 CFAP144 CFAP57 CHAMP1 CHRNA7 CUL1 CUL3 DDX20 DENND5A DIDO1 DNAJA2 EBNA1BP2 EFNB2 ELOB ENPP1 ERMP1 EZH2 FNDC3A GADD45A GOLGA8A GOLGA8B GPT2 INTS10 KCND3 KCTD5 KIFAP3 LPCAT4 MAN1B1 MLANA MPP7 MYCBP2 NPC1 NUP58 PDIA4 PHACTR3 PHC2 PRSS33 RAP1A RASA3 RBAK RIC1 RSRP1 SCG5 SEC24C SGMS1 SLC12A6 SLC2A1 SLC7A1 TARS3 TM9SF4 TRIM62 ZBTB20 ZNF362 ZNF786 ZZEF1
Column: NIHMS550055-supplement-5.xlsx-HCT116-Taxol_data_for_t-test-Unnamed_2
Caption: 20nM, and 80nM and treatment times (24 hours and 48 hours) (Fig. 2 and **Supplementary Table s5**)

Genes (50): ACTC1 ACTL9 ADORA3 AGAP5 ANKFY1 AQR ARHGAP11A ASAH2B ATP2A3 ATP6V1B2 CCN2 CFAP144 CFAP57 CHIA CHRNA7 CSMD2 CUL3 DDX20 DLGAP2 EBNA1BP2 ELOB ENPP1 GJD2 GOLGA8A GOLGA8B INTS10 KCND3 KCTD5 LAMA1 LPCAT4 MAN1B1 MICU3 MUC16 NPC1 OR2Z1 OR4F6 PHC2 PRSS33 RAP1A SCG5 SLC12A6 SLC18A1 SLC2A1 TARS3 TMPRSS11B TMPRSS11F TRIM62 ZNF362 ZSCAN20 ZZEF1
Column: NIHMS550055-supplement-9.xls-Amplifications-Unnamed_2
Caption: (Table s1), especially for those from 1stDCGs where the overall expression increased by two-fold (**Supplementary Table s11**)

Genes (40): AKR1B10 ARHGEF7 AVL9 BPGM CCDC171 CHAMP1 CSMD3 CUL1 DENND5A DIDO1 DNAJA2 EFNB2 ERMP1 EYA2 EZH2 FNDC3A FREM2 GPR141 GPT2 KIFAP3 MLANA MMD2 MPP7 MYCBP2 NME8 NUP58 PCDH9 PDIA4 PHACTR3 PTPRD RASA3 RBAK RIC1 RSRP1 SFRP4 SLC7A1 TM9SF4 XKR9 ZBTB20 ZNF786
Column: NIHMS550055-supplement-9.xls-Deletions-Unnamed_2
Caption: (Table s1), especially for those from 1stDCGs where the overall expression increased by two-fold (**Supplementary Table s11**)

Genes (27): APC ARHGEF7 CCDC171 CSMD3 DENND5A DIDO1 DLGAP2 EFNB2 EYA2 FNDC3A FREM2 KIFAP3 LAMA1 MAN1B1 MICU3 MPP7 MYCBP2 NPC1 NUP58 PCDH9 PHACTR3 PTPRD RSRP1 SLC7A1 TM9SF4 XKR9 ZBTB20
Column: NIHMS550055-supplement-2.xlsx-1stDCGs-Unnamed_1
Caption: analysis. These 27 genes, which include the best known colorectal tumor suppressor APC (13) (**Supplementary Table s1**)

Genes (45): ACTC1 ADORA3 AGAP5 AKR1B1 AKR1B10 AKR1B15 ANKFY1 AQR ATP6V1B2 AVL9 C1orf162 CHRNA7 CSMD2 CUL1 CUL3 DDX20 ENPP1 EPDR1 EZH2 GADD45A GJD2 GPT2 KCND3 KCTD5 LPCAT4 MLANA MMD2 MUC16 MYOZ1 NME8 PDIA4 RAP1A RASA3 SFRP4 SGMS1 SLC12A6 SLC18A1 SLC2A1 SYNPO2L TARS3 TMPRSS11B TMPRSS11F UBE2G1 ZNF558 ZZEF1
Column: NIHMS550055-supplement-2.xlsx-2ndDCGs-Unnamed_1
Caption: analysis. These 27 genes, which include the best known colorectal tumor suppressor APC (13) (**Supplementary Table s1**)

Genes (35): ACTL9 ARHGAP11A ASAH2B ATP2A3 BPGM CCN2 CFAP144 CFAP57 CHAMP1 CHIA DNAJA2 EBNA1BP2 ELOB ERMP1 FAM124B GOLGA8A GOLGA8B GPR141 INTS10 OR2Z1 OR4F15 OR4F6 PHC2 PRSS33 RBAK RIC1 SCG5 SEC24C SERBP1 SRRM2 TRIM62 YTHDC1 ZNF362 ZNF786 ZSCAN20
Column: NIHMS550055-supplement-2.xlsx-PCGs-Unnamed_1
Caption: analysis. These 27 genes, which include the best known colorectal tumor suppressor APC (13) (**Supplementary Table s1**)

Paper: PMC3932186
